Paper: PMC5291233
Gene lists read by software from the paper's tables and supplementary files (Rummagene). Names were converted to human gene symbols, whatever the organism studied; row order is not kept.

Column: ddw238.nxml--Unnamed_0
Caption: statistically significant for genes including EGR2, FOS, EGR1, ARC, KLF5, CDKN1A, HOMER1A, and CEBPB (**Table 1**)  BDNF GSEA leading edge genes not depicted in Fig 1., which were positively enriched by pridopidine treatment and also downregulated (P < 0.05) in HD mice (n = 13). Of note, GADD45G is also part of GR leading edge. EGR4, FOS, and NAB2 are also part of D1R leading edgeGene symbolFOSEGR4GADD45GSRXN1DUSP14DCLK1DUSP6PDP1PLK2BAIAP2ARPP21GLSNAB2
Genes (13): ARPP21, BAIAP2, DCLK1, DUSP14, DUSP6, EGR4, FOS, GADD45G, GLS, NAB2, PDP1, PLK2, SRXN1
